Gene lists read by software from the paper's tables and supplementary files (Rummagene). Names were converted to human gene symbols, whatever the organism studied; row order is not kept.

Genes (57): ABCC2 AKT1 AKT3 APAF1 ATM ATP7A ATP7B BAD BAK1 BAX BBC3 BCL2 BCL2L1 BID BIRC2 BIRC3 BIRC5 CASP3 CASP9 CDKN1A CDKN2A CYCS ERBB2 FADD FAS FASLG GSTA2 GSTA3 GSTA4 GSTA5 GSTM1 GSTM2 GSTM3 GSTM4 GSTM5 GSTO2 GSTP1 GSTT1 MAP3K5 MAPK1 MAPK3 MGST1 MGST2 MGST3 MLH1 MSH2 MSH3 MSH6 PDPK1 PIK3CA PIK3CD PMAIP1 POLH REV3L SLC31A1 TOP2A XPA
Column: 41065_2026_712_MOESM3_ESM.xlsx-platinum-exp-Unnamed_0

Paper: PMC13632267
